Paper: PMC10928625
Gene lists read by software from the paper's tables and supplementary files (Rummagene). Names were converted to human gene symbols, whatever the organism studied; row order is not kept.

Column: tcr-13-02-1068-supplementary.pdf-0-ID
Genes (111): ACOT12, NUF2, PRG4, CYP2A6, SLCO1B3, OIT3, RSPO3, PGLYRP2, CYP1A2, ZIC2, CLTRN, PRC1, FREM2, CDHR2, CYP2C18, CYP26A1, CA2, RBM24, CLEC4G, SPINK1, RDH16, CRHBP, OLFML3, MAGEA1, SRD5A2, MT1F, GPC3, IL1RAP, C7, AKR1D1, SDS, C6, TOP2A, SACK1D, CLRN3, SLC25A47, HAMP, TCIM, KIF20A, FOS, GHR, SRPX, FAM110C, FBP1, CAP2, KCNN2, FOSB, THRSP, HMMR, CD5L, APOF, CYP2B6, ID1, GBA3, KMO, JCHAIN, CNTN3, SPP2, EPCAM, ZG16, CNDP1, SLC10A1, GNMT, PCK1, CLEC1B, PLAC8, RACGAP1, LPA, MELK, CXCL12, CCNB1, C9, NPY1R, TRIM16, GRAMD1C, ROBO1, FCN2, PBK, COX7B2, NAT2, HAO2, AKR1B10, GPR158, MARCO, TTC36, ADGRG7, BBOX1, MAGEA6, CETP, SLC22A1, HGFAC, MT1M, IL13RA2, SMPX, ANXA10, FCN3, BUB1B, VNN1, DKK1, COL15A1, RRM2, NDC80, CLEC4M, LCN2, IDO2, GYS2, CXCL14, BCO2, SLC51A, AFM, CYP39A1
